Paper: PMC10568351
Gene lists read by software from the paper's tables and supplementary files (Rummagene). Names were converted to human gene symbols, whatever the organism studied; row order is not kept.

Column: main.nxml--Kinase; mmc1.docx-0-Kinase; mmc1.docx-1-Kinase
Caption: of fragments filtered out from each protein, considering a shape similarity of ≥ 0.6. **Table 1**  The number and percentage of screened fragments based on shape similarity (S) value of ≥ 0.6 and average distance (D) values of ≤ 0.3, ≤ 0.5 and ≤ 1.0D ≤ 0.3CDK2CHK1p38aJAK2ERK2CK2A1SYKEGFRGSK3BAURKABTKBRAFDYRK1AFGFR1JNK3LCKCHK2JAK1PDK1TGFBR1MELKJAK3WEE1IGF1REPHA2HCKERBB4
Genes (26): AURKA BRAF BTK CDK2 CHEK1 CHEK2 CSNK2A1 DYRK1A EGFR EPHA2 ERBB4 FGFR1 GSK3B HCK IGF1R JAK1 JAK2 JAK3 LCK MAPK1 MAPK10 MELK PDK1 SYK TGFBR1 WEE1
